Source: Rummagene, which extracts columns of genes from supplementary tables. Genes are given as human symbols even where the study used another organism, and not in the table's order.

Genes (190): WDR77, OTUD1, FOXN3, CTCFL, OAF, HAGH, NAP1L3, TSLIG1, PTPN5, SAMHD1, TLE2, SCML1, DKK1, FSCN3, ATP23, PDZK1IP1, PRMT5, RRAGA, CCN4, EPS8L3, PNCK, CFAP70, ZSWIM6, ANK1, MED27, CTAG2, ITGA3, SSBP3, SPSB2, SIRPA, GAS2, MED28, RTCB, PRPS1, ZBTB17, PBXIP1, CDSN, PSD, CCDC90B, ERMP1, CD2BP2, CAPN1, TESK2, DNMT1, DGCR2, ZNF566, EXOC2, MED14, ZMYM1, LSM11, CFAP97, RABL2B, FHL1, ACTR1A, GORASP1, CCL14, SPAST, FHL3, RASL12, WASHC3, SATB2, ZFYVE21, NHERF4, DSG4, CLDN2, COX7C, SGPP1, SELENOP, GAB2, TWIST1, HOXC8, RPSA, CHODL, GIPC2, MCM6, UBTD1, TOMM34, EVI2B, SNTA1, KDM2B, TRIM3, PPME1, SUPT6H, E2F7, LCN2, CPAMD8, ZNF100, SYNPO2, CCNG1, RYR1, RAD51D, MDH1, SRC, LRRC8C, KIF2C, GLI4, TRRAP, GAGE8, CDK4, BMS1, IER2, ZFP36L1, CELSR2, PLAA, KDELR3, NPEPPS, ATF7, RNPS1, ST14, HNF1A, TGFA, MAML2, SOAT2, GLRA1, HLA-A, MCC, ACTN4, PAFAH2, MRPS18C, NFKBIB, NARF, SLC66A2, MYCBP2, SEMA6C, H2AC21, FBXL20, WNT4, CCR9, CAMK2B, FBXO16, STS, MYBL2, PNRC1, SPATA13, GAD2, BTG1, DUSP1, SNAI1, TNFAIP8, GSTP1, HCLS1, NELL1, LCE3C, TPSAB1, WIZ, CAB39, HERC3, ANKRD17, STK38L, XPO6, RGS9, LRP1, SREBF1, FOXO4, MLX, KHK, TMC4, BFAR, SLC35G2, SNCG, CCL13, CCNK, OR5V1, NEK9, LCE1E, STAT2, COQ8B, FBXW10, NANOS2, PDK1, ARL2, DDX28, PRICKLE3, CDK8, TNF, LRSAM1, TNNI1, SCYL1, CCNE2, E2F1, PPP2R5A, AKAP7, ESRP2, RECQL4, CNDP2, S100A3, RPL22, BMP3, MIDN, GMPR
Column: EMS217826-supplement-Table_S2.xlsx-Table_S2-Unnamed_1

Paper: PMC7619400
